Paper: PMC4537042
Source: Rummagene, which extracts columns of genes from supplementary tables. Genes are given as human symbols even where the study used another organism, and not in the table's order.

Column: oncotarget-06-13688.nxml--Gene_name; oncotarget-06-13688.nxml--Gene_Name
Caption: results for HER2-enriched subtype in young and old patient groups are shown in Table **6**  Association between expression levels and DFS in HER2 group (Young group)Hazard RatioADMANGPTL4AURKABUB1CXCL12KRT5KRT6AKRT6BEGFRMYBL2NDRG1MYCNSNAI1UGT8VEGFASIX1EYA2
Genes (17): UGT8, SIX1, EGFR, SNAI1, KRT5, VEGFA, MYBL2, ADM, AURKA, KRT6B, BUB1, ANGPTL4, NDRG1, EYA2, MYCN, CXCL12, KRT6A
